Paper: PMC3260172
Gene lists read by software from the paper's tables and supplementary files (Rummagene). Names were converted to human gene symbols, whatever the organism studied; row order is not kept.

Column: 1297-9716-42-114.nxml--Symbol
Caption: splice junctions spanned by ≥ 1 sequence read were identified using TopHat. Among them, 1**3**  Select unique splice junctionsRPLP0PDIA4CDH1NDUFS8CAPRIN1MGST3ATP1A1TPI1ATP5OSTOMIDH2
Genes (11): ATP1A1 ATP5PO CAPRIN1 CDH1 IDH2 MGST3 NDUFS8 PDIA4 RPLP0 STOM TPI1

Column: 1297-9716-42-114-S1.XLSX-2_fold_cutoff-Gene_symbol
Caption: and 2-fold difference in normalized read counts between resistant and susceptible animals (Additional file **1**)  Additional file 1Genes with significantly different read counts between resistant and susceptible cattle in response to parasitic infection. A total of 203 genes met 2 criteria: unadjusted P value < 0.05 and 2-fold difference in normalized read counts between resistant and susceptible animals  Click here for file
Genes (128): AADAC ABCC2 ABCC4 ABHD1 ACAD11 ACE ACOT12 AKR1C3 ANGPT1 ANGPTL4 ANPEP APOA1 APOA4 APOB APOC2 ASIC3 B4GALNT2 BST1 CCNE2 CD36 CEP44 CHST6 CIDEC CLCA4 CLDN4 CLEC12A CR2 CSMD2 CTPS2 CUBN CXCR5 CYP3A4 CYP4B1 CYP4F2 DEPDC7 DUOX2 EFHD1 EHD3 ENPEP ENPP3 ENTPD5 FABP6 FLVCR2 FMO5 GBP4 GDPD2 GGT1 GK GMPR GP2 GPR155 GPRC5A GRP GSDME GUCA2A GZMH HABP2 HS6ST3 IFI27L2 IL18 IL21R ISG15 ITLN2 LAMB3 LGALS3 LRFN3 LYZ MAPK11 MMP12 MOGAT2 MS4A10 MST1 MUC12 MX1 MYH15 MYT1L NEFH NGEF NT5E NXPH3 OAS1 OCIAD2 OTOG PHETA2 PHYH PLB1 PMP22 PPP2R2C PRR13 PRSS2 PTBP2 PTX3 RBP2 RCAN1 RETSAT RHOD RSAD2 S100G SAMD9 SCARB1 SECTM1 SFRP5 SFTPD SLC19A3 SLC1A1 SLC5A1 SLC6A18 SLC6A20 SLC7A8 SLC9A2 SLCO4A1 SMPDL3B SOAT2 STYK1 SULT1B1 SUMO3 TMEM151A TMEM37 TMPRSS15 TRPV6 UBD UNC13C UROC1 VNN1 XPNPEP2 ZBP1 ZMYND12 ZNF836
